Gene lists read by software from the paper's tables and supplementary files (Rummagene). Names were converted to human gene symbols, whatever the organism studied; row order is not kept.

Genes (15): AIFM1, APAF1, BAX, BCL2, BECN1, CASP3, CASP8, CASP9, GAPDH, PPID, SLC25A5, TP53, VDAC1, VDAC2, VDAC3
Column: jcbn15-20.nxml--Gene_Group
Caption: The NB-1 cells were irradiated with X-rays or were subjected to microgravity for **2**  Cell death-related genes analyzed by qRT-PCRGeneBAXCYTCAPAF1VDAC1VDAC2VDAC3CASP3CASP8CASP9P53AIFANT1ANT2

Genes (11): AIFM1, APAF1, BAX, CASP3, CASP8, CASP9, SLC25A5, TP53, VDAC1, VDAC2, VDAC3
Column: jcbn15-20.nxml--Gene_group_related_to_apoptosis_activation
Caption: The NB-1 cells were irradiated with X-rays or were subjected to microgravity for **2**  Cell death-related genes analyzed by qRT-PCRGeneBAXCYTCAPAF1VDAC1VDAC2VDAC3CASP3CASP8CASP9P53AIFANT1ANT2

Paper: PMC4566025
